Source: Rummagene, which extracts columns of genes from supplementary tables. Genes are given as human symbols even where the study used another organism, and not in the table's order.

Genes (70): CTTNBP2, MOS, PIP4K2C, HCK, ZC3H11A, MIER1, TSPAN31, REN, KIT, CTDSP2, B4GALNT1, CHIC2, IL23R, WDR82, GLYCTK, SEC61G, EGFR, GATAD1, LAX1, LRRN2, SRPK2, SGSM3, METTL1, SRI, NUP155, LNX1, TLR9, ST7, CYP3A7, ZNF655, PLAG1, KISS1, CYP3A5, FIP1L1, PPP1R15B, TWF2, OS9, CAPZA2, PLAGL2, POFUT1, PEX1, RINT1, WNT5A, ADSL, ALAS1, PPM1M, SOX13, GDNF, CDK6, POC1A, LYN, WNT2, AVIL, CYP3A4, TMEM68, ASZ1, ADAM22, NOL4L, MDM4, ARHGEF25, SNRPE, DYNC1I1, ETNK2, TGS1, CCM2L, CYP27B1, STARD3NL, CDK4, GOLT1A, LRTM1
Column: supp_nos246_nos246supp_tables.xls-Supp_Table_2-Supplementary_Table_2_-_Summary_of_all_ORFs_used_in_this_study
Caption: Supplementary Data

Genes (17): PPM1M, LNX1, MDM4, ZC3H11A, GLYCTK, AVIL, DYNC1I1, RINT1, TWF2, PIP4K2C, CAPZA2, STARD3NL, REN, MOS, ST7, PLAGL2, NUP155
Column: supp_nos246_nos246supp_tables.xls-Supp_Table_3-Supplementary_Table_3_-_Summary_of_all_ORFs_found_to_promote_anchorage-independent_growth
Caption: Supplementary Data

Genes (82): WNT5A, HCK, ASXL1, KIT, GATAD1, AGAP2, AVIL, SLC25A13, ADAM22, GDNF, CDK4, SEC61G, MDM4, KISS1, ERVW-1, CYP3A4, TM9SF4, GSX2, ZNF655, PLAG1, KDR, PPM1M, LNX1, CYP3A43, PIK3C2B, STEAP4, SRI, ST7, NUP155, METTL1, TLR9, WNT2, ADSL, LYN, DYNC1I1, CYP3A7, SOX13, KIF5A, CACNA2D3, ETNK2, CAPZA2, FIP1L1, PEX1, C1orf141, SNRPE, KIF3B, CTDSP2, TSFM, CDK6, TWF2, SLC35D1, PUS7, DTX3, POC1A, MET, MRTFA, RINT1, MIER1, ALAS1, GLYCTK, CYP3A5, ZSCAN25, REN, IL23R, CYP27B1, SRPK2, TGS1, PIP4K2C, SGIP1, ARHGEF25, EGFR, PPP1R15B, CHIC2, PDGFRA, PLAGL2, LRRN2, RPS20, CFTR, ATP2B4, MOS, POFUT1, B4GALNT1
Column: supp_nos246_nos246supp_tables.xls-Supp_Table_4-Unnamed_3
Caption: Supplementary Data

Genes (23): CFTR, SNRPE, GDNF, KISS1, PUS7, TWF2, RINT1, NUP155, ADAM22, GLYCTK, TLR9, TM9SF4, B4GALNT1, WNT2, CDK6, PLAGL2, KDR, POFUT1, TGS1, IL23R, ASXL1, CHIC2, ARHGEF25
Column: supp_nos246_nos246supp_tables.xls-Supp_Table_5-Supplementary_Table_5_-_Summary_of_all_genes_found_to_be_required_for_maintenance_of_GBM_cell_lines
Caption: Supplementary Data

Paper: PMC3480269
